Gene lists read by software from the paper's tables and supplementary files (Rummagene). Names were converted to human gene symbols, whatever the organism studied; row order is not kept.

Genes (10): IFI44L, PARP9, OAS2, DDX60, USP18, IFITM1, IFIT3, IFIT1, LGALS9, MX2
Column: cells-11-02967.nxml--Gene_Symbol
Caption: proteins (ADAR, IFNB1, STAT1, ISG15, XAF1, IRF9) were also involved in the interferon response (**Table 4**)  List of genes involved in the enriched pathways and their potential roleADARAIF1B2MBST2CCL20CCL23CCR7CD47CXCL10CYBADDX58EIF2AK2EIF4A2GAS6-AS1GBP1GBP3HLA-AHLA-BHLA-CHLA-FIFI27IFI6IFIT1IFIT2IFIT3IFIT5IFITM1IFITM2IFITM3IFNB1IRF9ISG15LEF1LGALS9MAP4K3MMEMX1MX2NCF1NCF2NUP88OAS1OAS2OAS3PID1PLSCR1PMLPNPT1PSMA3PSMB8PSMB9PSMF1RSAD2SAMHD1STAT1TAP1TAP2TAPBPTDGF1TRIM22TRIM31TRIM38UBA7UBE2L6USP18XAF1

Genes (65): LGALS9, AIF1, IFIT3, TAP2, HLA-C, ADAR, OAS1, UBA7, ISG15, PSMB9, CCL20, USP18, PSMA3, PSMB8, IFITM1, CXCL10, IFIT2, PID1, TRIM38, STAT1, TAP1, BST2, NCF1, RIGI, IFIT5, CD47, IRF9, TAPBP, EIF2AK2, OAS2, HLA-F, XAF1, PSMF1, HLA-B, MME, NCF2, MAP4K3, HLA-A, CRIPTO, IFI27, CCR7, IFI6, B2M, TRIM31, RSAD2, CCL23, EIF4A2, SAMHD1, UBE2L6, TRIM22, IFNB1, CYBA, OAS3, PNPT1, GBP1, MX1, IFIT1, GBP3, LEF1, PLSCR1, MX2, NUP88, IFITM2, IFITM3, PML
Column: cells-11-02967.nxml--Gene

Paper: PMC9562882
